Paper: PMC8750527
Gene lists read by software from the paper's tables and supplementary files (Rummagene). Names were converted to human gene symbols, whatever the organism studied; row order is not kept.

Column: cancers-14-00070.nxml--Gene_Best_Cutoff
Caption: in available sets across 763 primary samples of MB generated by Cavalli et al. (**Table 4**)  Scoring of the association between the axitinib target expression levels and the patients’ survival ratescKitPDGFRAPDGFRBVEGFR1VEGFR2VEGFR3Score
Genes (5): FLT1 FLT4 KDR PDGFRA PDGFRB
